Paper: PMC12830294
Source: Rummagene, which extracts columns of genes from supplementary tables. Genes are given as human symbols even where the study used another organism, and not in the table's order.

Column: mmc8.xlsx-Supplementary_Table_6A-Supplementary_Table_6A_Kinome_profiling_of_PDX77-TT2_treated_with_50mg_kg_palbociclib_for_five-days_Figure_3A
Genes (190): AAK1, ABL1, ABL2, ACAD10, ACAD11, ACVR1, AGK, AK1, ATM, AURKA, AURKB, AXL, BCKDK, BMP2K, BMPR2, BRAF, BTK, CAMK2D, CAMK2G, CAMKK2, CDC42BPB, CDK1, CDK14, CDK16, CDK17, CDK18, CDK2, CDK4, CDK5, CDK6, CDK7, CDK9, CDKL5, CHKA, CHKB, CKB, CLK1, CLK2, CSF1R, CSK, CSNK1A1, CSNK1D, CSNK1E, CSNK1G1, CSNK1G2, CSNK1G3, CSNK2A2, DAPK3, DCK, DDR2, DMPK, DYRK1A, EIF2AK4, EPHA2, EPHA3, EPHA4, EPHB2, EPHB3, EPHB4, FER, FES, FGFR1, FGFR2, FGR, FLT4, FN3KRP, FRK, FYN, GAK, GALK1, GSK3A, GSK3B, HCK, IGF1R, ILK, INSR, IRAK3, IRAK4, JAK1, LATS1, LIMK1, LYN, MAP2K1, MAP2K2, MAP2K3, MAP2K4, MAP2K5, MAP2K6, MAP3K1, MAP3K11, MAP3K2, MAP3K3, MAP3K4, MAP3K5, MAP4K3, MAP4K4, MAP4K5, MAPK1, MAPK14, MAPK3, MAPK8, MAPK9, MARK2, MARK3, MARK4, MELK, MERTK, MTOR, NAGK, NEK2, NEK9, NME1, NME4, NUAK1, PAK4, PDGFRA, PDGFRB, PDXK, PFKL, PGK1, PI4K2B, PI4KA, PIK3C3, PIK3CA, PIK3R4, PIKFYVE, PIP4K2A, PIP4K2B, PIP4K2C, PKM, PKMYT1, PKN2, PKN3, PLK4, PPIP5K2, PRKAA1, PRKACA, PRKACB, PRKCA, PRKCD, PRKD1, PRKD2, PRKD3, PRKDC, PRKG1, PTK2, PTK2B, PTK7, RIOK2, RIPK2, ROCK1, ROCK2, RPS6KA1, RPS6KA2, RPS6KA3, RPS6KA4, RPS6KA5, RPS6KA6, RPS6KB1, SIK2, SIK3, SLK, SRC, SRPK1, SRPK2, STK10, STK11, STK16, STK17B, STK26, STK3, STK4, STRADA, SYK, TAOK2, TAOK3, TBK1, TEK, TESK1, TGFBR1, TGFBR2, TK2, TLK1, TNK2, TP53RK, TRIM28, TYK2, ULK3, WEE1, YES1

Column: mmc8.xlsx-Supplementary_Table_6B-Supplementary_Table_6B_Total_proteome_profiling_of_PDX77-TT2_treated_with_50mg_kg_palbociclib_for_five-days_Figure_3B
Genes (12): CDK1, MCM4, MCM5, MCM6, MCM7, MYEF2, NASP, PCNA, RRM2, SMC2, STMN1, TK1

Column: mmc8.xlsx-Supplementary_Table_6C-Supplementary_Table_6C_Phosphoproteome_profiling_of_PDX77-TT2_treated_with_50mg_kg_palbociclib_for_five-days_Figure_3C
Genes (149): AHCTF1, AHNAK, ANLN, API5, APIP, ASAP1, BAP1, BRCA1, BRD1, BUD13, C9orf78, CALD1, CALU, CAP1, CDK2, CENPF, CENPT, CENPU, CEP112, CHAF1A, CHAF1B, CHAMP1, CKAP4, CLASP1, DDX41, DOCK7, DSN1, DUT, DYNC1LI1, EHD2, EIF2B4, EML4, EMSY, FKBP15, FKBP4, FLNA, FXR1, GASK1B, GATAD2A, GBF1, GINS2, GIT1, GSE1, H1-10, HIRIP3, HJURP, HNRNPA2B1, HNRNPH1, HUWE1, ILF3, INCENP, IWS1, JPT1, KANK1, KAT7, LIG1, LIMA1, LMNA, LMNB1, LMNB2, LMO7, LRWD1, MAGED2, MAP1A, MARCKS, MATR3, MCM2, MCM3, MCM4, MCMBP, MDC1, MFF, MICALL1, MKI67, MTMR9, MYBBP1A, MYH10, MYH11, NAA10, NASP, NCAPH2, NCOR1, NDE1, NES, NFIB, NHS, NIPBL, NOC2L, NSD2, NUCB1, NUCKS1, PA2G4, PCNA, PDLIM5, PDS5B, PEAK1, PHF10, PHLDB1, PJA1, PML, POLA2, PPP1R13L, PPP1R7, PRR11, PUS1, RAD9A, RAI1, RANBP1, RANBP2, RB1, RBM15, RBMS2, RCOR2, RRP1B, RRP36, SACK1D, SAFB, SATB2, SHROOM2, SLAIN2, SLC35B2, SMARCC2, SMC4, SPAG9, SPINDOC, SSRP1, STMN1, SUN2, TCEA1, TFAP4, TICRR, TIMELESS, TMEM11, TMPO, TOP2A, TP53BP1, TRIOBP, TUBA1B, TWF1, UNG, VCAN, VCL, VIM, XRCC6, ZC3HC1, ZEB2, ZNF592, ZNF593, ZNF609

Column: mmc9.xlsx-Supplementary_Table_7A-Supplementary_Table_7A_Kinome_profiling_of_PDX96_treated_with_combination_therapy_vs_vehicle_Figure_5D; mmc9.xlsx-Supplementary_Table_7B-Supplementary_Table_7B_Kinome_profiling_of_PDX96_treated_with_combination_therapy_vs_palbociclib_Figure_5E; mmc9.xlsx-Supplementary_Table_7C-Supplementary_Table_7C_Kinome_profiling_of_PDX96_treated_with_combination_therapy_vs_voxtalisib_Figure_5F; mmc9.xlsx-Supplementary_Table_7D-Supplementary_Table_7D_Kinome_profiling_of_PDX96_treated_with_palbociclib_vs_vehicle_Figure_5G; mmc9.xlsx-Supplementary_Table_7E-Supplementary_Table_7E_Kinome_profiling_of_PDX96_treated_with_voxtalisib_vs_vehicle_Figure_5H
Genes (160): AAK1, ABL1, ABL2, ACAD10, ACAD11, ACVR1, AGK, ATM, AURKA, AXL, BCKDK, BMP2K, BMPR2, BRAF, BTK, CAMK2B, CAMK2D, CAMK2G, CDC42BPB, CDK1, CDK14, CDK16, CDK17, CDK18, CDK2, CDK4, CDK5, CDK6, CDK7, CDK9, CDKL5, CHKA, CHKB, CKB, CSK, CSNK1D, CSNK1E, CSNK1G1, CSNK2A2, DAPK3, DCK, DDR2, DMPK, EIF2AK2, EPHA2, EPHA3, EPHA4, EPHB2, EPHB3, EPHB4, FER, FGFR1, FGFR3, FLT4, FN3KRP, FYN, GAK, GALK1, GSK3A, GSK3B, HCK, HYKK, IGF1R, INSR, IRAK3, IRAK4, JAK1, LIMK1, LYN, MAP2K1, MAP2K2, MAP2K3, MAP2K4, MAP2K5, MAP2K6, MAP3K1, MAP3K11, MAP3K2, MAP3K5, MAP4K3, MAP4K5, MAPK1, MAPK10, MAPK14, MAPK3, MAPK7, MAPK8, MAPK9, MARK2, MARK3, MTOR, NAGK, NEK9, PAK4, PDGFRA, PDGFRB, PDXK, PFKL, PFKM, PFKP, PGK1, PI4K2A, PI4K2B, PI4KA, PIK3C3, PIK3CA, PIK3R4, PIKFYVE, PIP4K2A, PIP4K2B, PIP4K2C, PKM, PKMYT1, PKN1, PKN2, PRKAA1, PRKACA, PRKACB, PRKACG, PRKCA, PRKCB, PRKCD, PRKD2, PRKD3, PRKDC, PRKG1, PTK2, PTK2B, RIOK2, RIPK2, ROCK1, ROCK2, RPS6KA1, RPS6KA2, RPS6KA3, RPS6KA4, RPS6KA5, RPS6KA6, RPS6KB1, SIK2, SIK3, SLK, SRC, STK10, STK11, STK16, STK3, STK4, STRADA, SYK, TAOK3, TBK1, TGFBR1, TGFBR2, TK2, TNK2, TP53RK, TRRAP, ULK3, YES1
